Gene lists read by software from the paper's tables and supplementary files (Rummagene). Names were converted to human gene symbols, whatever the organism studied; row order is not kept.

Genes (965): AAMP, ABCA2, ABCC5, ABHD4, ABI2, ACAT2, ACLY, ACO2, ACOT7, ACOX1, ACSL1, ACSL3, ACTB, ACTG1, ACTR10, ACTR1A, ADAM22, ADAMTS4, ADD1, ADH5, ADI1, ADIPOR1, ADIPOR2, ADO, AGAP1, AGPAT4, AHCYL1, AKR1A1, ALDOA, ALDOC, AMPH, ANK2, ANK3, ANKH, ANKRD28, ANKRD46, ANKS1B, ANLN, AP2M1, APBB1, APBB2, APC, APLP1, APLP2, APOD, APOE, APP, APPBP2, ARAF, ARF1, ARF4, ARHGAP23, ARHGDIA, ARHGEF10, ARHGEF2, ARL2, ARL6IP1, ARL8A, ARL8B, ARPC1A, ARPC1B, ARPC5, ARPP19, ARRDC3, ARSG, ASPA, ASRGL1, ATAD1, ATAT1, ATP1A1, ATP1A2, ATP1B3, ATP2A2, ATP2C1, ATP5F1A, ATP5F1B, ATP5F1C, ATP5MC3, ATP5PB, ATP5PD, ATP5PF, ATP5PO, ATP6AP1, ATP6AP2, ATP6V0B, ATP6V0E2, ATP6V1A, ATP6V1B2, ATP6V1D, ATP6V1E1, ATP6V1F, ATP6V1G1, ATP6V1H, ATP8A1, ATP9A, ATRAID, ATRN, ATRX, ATXN7L3B, B3GALT5, BACE1, BAZ2B, BCAP31, BCAS1, BCL2L1, BCLAF1, BET1, BIN1, BIRC6, BNIP3L, BPGM, BRD2, BRK1, BZW1, C1D, CA14, CA2, CACNB4, CADM2, CALM1, CALM2, CALM3, CALR, CAMK2N1, CANX, CAPZA2, CAPZB, CARHSP1, CAT, CCDC47, CCP110, CCT2, CCT3, CCT5, CCT7, CCT8, CD164, CD47, CD63, CD81, CD82, CD9, CDC123, CDC37L1, CDC42, CDC42EP2, CDC42SE2, CDC50A, CDIP1, CDK5, CEP20, CEPT1, CERS2, CFL1, CFL2, CHMP2A, CHMP3, CHMP5, CHN2, CHST2, CISD1, CKB, CLASP2, CLCN3, CLDN11, CLDND1, CLIC4, CLIP3, CLK1, CLK4, CLMN, CLN8, CLTC, CLU, CMTM5, CNBP, CNIH1, CNP, CNTN1, CNTN2, COMMD3, COPE, COPS2, COX4I1, COX6A1, COX6B1, COX6C, COX8A, COXFA4, CPD, CPE, CPM, CRIPT, CRYAB, CS, CSDE1, CSNK1A1, CSRP1, CST3, CSTB, CTNNA1, CTNNB1, CTSA, CTSB, CTSD, CTSV, CWC15, CYB5A, CYP51A1, CYSTM1, DAAM1, DACT3, DAD1, DAZAP2, DBI, DBNDD2, DCTN2, DCTN4, DDB1, DDR1, DDX1, DDX17, DDX39B, DDX3Y, DDX5, DEGS1, DENND5A, DESI1, DHCR24, DHCR7, DIABLO, DIP2A, DIP2B, DIXDC1, DLG1, DNAJA1, DNAJB2, DNAJC8, DNM3, DNMT3A, DOCK10, DOCK9, DPY19L1, DPYSL2, DRAM2, DSTN, DUSP11, DUSP3, DYNC1H1, DYNC1I2, DYNC1LI2, DYNLL1, DYNLRB1, DYNLT3, ECH1, ECHS1, EDIL3, EEF1A1, EEF1B2, EEF1G, EEF2, EEIG1, EFCAB14, EFHD1, EFNB3, EIF1, EIF3A, EIF3C, EIF3E, EIF4A2, EIF4G2, EIF4H, ELAVL3, ELOC, ELOVL1, ELOVL5, ELOVL6, ELOVL7, EMC7, EML1, ENDOD1, ENO1, ENOPH1, ENPP2, ENPP4, ENPP6, ENTPD5, EPHB1, EPN2, EPRS1, EPS15, ERBB3, ERBIN, ERMN, ERMP1, ETNK1, ETV1, EVI2A, EXOC6B, FA2H, FABP5, FAH, FAM168A, FAM171B, FAM234A, FAR1, FASN, FAU, FBXL5, FDFT1, FERMT2, FEZ1, FGFR2, FIS1, FKBP1A, FKTN, FMNL2, FNBP1, FNTA, FOS, FOXN3, FRMD4B, FRMD8, FRYL, FTH1, FTO, FUBP1, FYN, GAB1, GABARAP, GABARAPL1, GABARAPL2, GABBR1, GAL3ST1, GALNT6, GAMT, GAPDH, GAS7, GATM, GDE1, GDI1, GDI2, GHITM, GJB1, GJC2, GJC3, GLO1, GLOD4, GLRB, GLTP, GLUL, GM2A, GMFB, GNA12, GNAI1, GNAI2, GNAO1, GNB1, GNB2, GNB4, GNG11, GNG12, GNPTAB, GOLGA7, GPAT4, GPATCH8, GPD1, GPI, GPM6A, GPM6B, GPR155, GPR17, GPR37, GPX4, GRB14, GRIA2, GSK3B, GSN, GSS, GSTM2, GSTM3, GSTP1, GTF3C2, GYG1, H3-3A, H3-3B, HADH, HADHA, HAPLN2, HDAC11, HDHD2, HEPACAM, HINT1, HMGCR, HMGCS1, HMGN2, HMOX2, HNRNPA2B1, HNRNPC, HNRNPK, HNRNPL, HNRNPU, HSBP1, HSD17B10, HSD17B12, HSP90AA1, HSP90AB1, HSP90B1, HSPA5, HSPA8, HUWE1, IDH1, IDS, IK, IL1RAP, IMMT, IMPACT, INSIG1, IST1, ITCH, ITFG1, ITGB1, ITGB4, ITM2B, JAM3, JOSD2, JUN, KAZN, KCNA1, KCNJ10, KCTD3, KIAA0930, KIAA1191, KIF1A, KIF1B, KIF21A, KLF13, KLHL2, KLHL4, KMT2C, KMT2E, KNDC1, KRIT1, KTN1, LAMP1, LAMP2, LAP3, LARS2, LDHB, LEPROT, LGI3, LGMN, LIMCH1, LIMS2, LITAF, LLGL1, LMBRD1, LMTK1, LPAR1, LPGAT1, LRP1B, LRRC58, LRRN1, LUC7L3, M6PR, MACF1, MAG, MAGED1, MAGT1, MAL, MAP1A, MAP1B, MAP1LC3B, MAP4, MAP4K4, MAP6D1, MAP7, MAP7D1, MAPRE1, MAPRE2, MAPT, MARCHF8, MARCKS, MAST3, MAST4, MATR3, MBNL1, MBNL2, MBP, MDH1, MDH2, MEF2C, METAP2, MGLL, MGRN1, MID1IP1, MMD2, MOB3B, MOBP, MOG, MON2, MORF4L2, MPZL1, MRFAP1, MRPL48, MSMO1, MT-CO1, MT-CYB, MT-ND1, MT-ND2, MT-ND4, MT-ND5, MT-ND6, MT1E, MTCH2, MTMR2, MYCBP2, MYL12B, MYL6, MYO1D, MYO6, MYRF, NACA2, NAPA, NBR1, NCALD, NCAM1, NDE1, NDFIP1, NDRG1, NDUFA13, NDUFA3, NDUFA7, NDUFB10, NDUFB11, NDUFB8, NDUFB9, NDUFS7, NDUFS8, NDUFV1, NDUFV2, NEDD4, NEO1, NFASC, NFIA, NFIB, NISCH, NKAIN2, NMRAL1, NPC1, NPC2, NPM1, NR3C1, NRAS, NRBP2, NRGN, NRXN1, NSD1, NUCLEOLIN, NUDT3, NUDT4, NXF1, OAZ1, OCIAD1, OGDH, OGT, OLIG1, OMG, OPALIN, OSBPL1A, OTUD7B, P4HB, PACS2, PAFAH1B1, PAFAH1B2, PAICS, PAIP2, PAK1, PALS1, PAPSS1, PARK7, PBRM1, PCDH9, PCYT2, PDE4B, PDE8A, PDIA6, PDLIM2, PEA15, PEX19, PEX2, PEX5L, PFN2, PHACTR1, PHGDH, PHIP, PHLDB1, PHLPP1, PHYHIPL, PICALM, PIGQ, PIGZ, PIM3, PIP4K2A, PJA2, PKM, PKP4, PLAAT3, PLAT, PLEKHA1, PLEKHB1, PLEKHG1, PLEKHH1, PLLP, PLOD1, PLP1, PLS1, PMM1, PMP22, PNISR, POMP, POU3F3, PPIA, PPP1CB, PPP1R16B, PPP2CA, PPP2R1A, PPP2R2A, PPP2R2C, PPP2R3A, PPP2R5C, PPP3CA, PPT1, PRDX1, PRDX2, PRDX6, PREX1, PRICKLE1, PRKACB, PRKAR1A, PRKCQ, PRKCZ, PRNP, PRR18, PRR5L, PRRC2C, PRRG1, PSAP, PSAT1, PSMA2, PSMA5, PSMA6, PSMA7, PSMB1, PSMB2, PSMB6, PSMC1, PSMC2, PSMC3, PSMC4, PSMC5, PSMC6, PSMD1, PSMD14, PSMD2, PTGDS, PTK2, PTMA, PTN, PTP4A1, PTP4A2, PTPRA, PTPRD, PTPRS, PUF60, PURA, QDPR, QKI, R3HDM1, RAB10, RAB14, RAB18, RAB2A, RAB31, RAB33A, RAB5C, RAB6A, RAB7A, RACK1, RALGDS, RAP1A, RAP1GDS1, RASGEF1B, RBBP4, RBM25, RBM39, RBM5, RCBTB1, RDX, REEP3, REEP5, RGS5, RHOA, RHOB, RHOG, RHOU, RND2, RNF122, RNF13, RNF130, RNF141, RNF7, ROCK1, RPL13A, RPL14, RPL18A, RPL19, RPL3, RPL32, RPL38, RPL39, RPL4, RPL41, RPL7, RPL8, RPL9, RPLP0, RPLP2, RPN1, RPN2, RPS11, RPS13, RPS14, RPS16, RPS19, RPS20, RPS21, RPS24, RPS3, RPS3A, RPS5, RPS6, RPS7, RPS9, RPSA, RSRC2, RSRP1, RTN1, RTN3, RTN4, RUFY3, S100A1, S100A16, S100B, S1PR5, SAMD8, SAR1B, SARAF, SBDS, SBNO1, SC5D, SCCPDH, SCD, SDF4, SDHA, SDHB, SDHD, SEC11C, SEC13, SEC61A1, SEC62, SECISBP2L, SEL1L, SELENOK, SELENOP, SELENOS, SELENOW, SEMA4D, SEMA6A, SERINC1, SERINC3, SERINC5, SEZ6L2, SF3B1, SF3B2, SFR1, SGK1, SGTA, SH3GLB1, SHISA4, SHROOM2, SIRT2, SKP1, SLAIN1, SLC12A2, SLC1A2, SLC22A17, SLC22A23, SLC24A2, SLC25A4, SLC25A5, SLC35A5, SLC38A2, SLC44A1, SLC48A1, SLC6A1, SLC6A6, SLCO3A1, SLU7, SMCO3, SMIM15, SMIM7, SNAP25, SNRPN, SNX17, SNX6, SOD1, SON, SORBS3, SORT1, SPAG9, SPARC, SPARCL1, SPART, SPCS1, SPOCK3, SPOP, SPTBN1, SPTSSA, SQLE, SRD5A1, SRI, SRP14, SRPK2, SRRM1, SRSF11, SRSF7, SSB, SSR1, SSR3, SSR4, ST13, ST18, STMN1, STMN4, STRN, STT3A, STX12, STX7, SUB1, SUMO1, SV2A, SYPL1, SYT11, SYTL2, TALDO1, TAOK1, TAX1BP1, TBC1D14, TBC1D15, TCAF1, TCF25, TCF4, TECR, TF, TGFA, TGOLN2, THOC2, TIMM17A, TLCD3A, TM2D2, TM7SF3, TM9SF3, TMBIM1, TMBIM6, TMCC3, TMED10, TMEFF1, TMEFF2, TMEM123, TMEM125, TMEM151A, TMEM167A, TMEM229A, TMEM258, TMEM278, TMEM33, TMEM50A, TMEM59, TMEM63A, TMEM9B, TMOD2, TMSB4Y, TNFAIP6, TONSL, TOR1AIP2, TPI1, TPPP, TPPP3, TRIM2, TRIM35, TSC22D3, TSC22D4, TSN, TSPAN14, TSPAN15, TSPAN2, TSPAN3, TSPAN7, TTC3, TTLL7, TTYH1, TTYH2, TUBA1A, TUBB, TUBB4A, TULP4, TXNDC16, U2SURP, UBA1, UBC, UBL3, UFD1, UGT8, UNC5B, UQCR11, UQCRC1, UQCRC2, UQCRH, USP22, USP54, VAMP3, VAPA, VBP1, VDAC2, VDAC3, VLDLR, VMP1, VPS29, VPS35, VPS41, WBP2, WLS, WNK1, WSCD1, YPEL2, YWHAB, YWHAE, YWHAG, YWHAQ, YWHAZ, ZBTB20, ZCCHC17, ZCCHC7, ZDHHC20, ZDHHC9, ZEB2, ZFR, ZFTRAF1, ZNF365, ZNF561, ZNF706, ZNF740, ZRANB2, ZWINT
Column: 41398_2022_2265_MOESM6_ESM.xlsx-TableS2-Unnamed_4
Caption: significantly enriched GO terms (p < 0.05) based on gene count are depicted (Table **S5**)  Supplementary Tables Excel File

Genes (976): AAMP, ABAT, ABCA1, ABCC5, ABCD3, ABCE1, ABCG1, ABHD2, ABHD4, ABI2, ABTB2, ACAT1, ACO2, ACTB, ACTG1, ACTR10, ACTR1A, ACTR1B, ACTR2, ADAM22, ADAM9, ADCYAP1R1, ADD1, ADGRL3, ADH5, ADORA1, AFAP1L2, AFF4, AGAP1, AGPAT5, AGRN, AKAP13, AKR1A1, ALCAM, ALDOA, ALDOC, AMFR, AMPD3, ANK2, ANK3, ANKRD11, ANKRD17, ANKRD46, ANKS1B, ANP32E, ANXA6, AP2M1, APC, APLP2, APOD, APOE, APP, ARAF, ARF1, ARF3, ARF4, ARGLU1, ARHGAP31, ARHGAP35, ARHGDIA, ARL6IP1, ARL6IP5, ARL8B, ARNT2, ARPC1A, ARPC5, ASAH1, ASRGL1, ASTN1, ATAD1, ATF7IP, ATP1A2, ATP1B2, ATP2A2, ATP2B1, ATP5F1A, ATP5F1B, ATP5F1C, ATP5MC3, ATP5PB, ATP5PO, ATP6AP1, ATP6AP2, ATP6V0B, ATP6V0E2, ATP6V1A, ATP6V1B2, ATP8A1, ATRX, ATXN10, AZIN1, B2M, BACE1, BCAN, BCAS1, BCAT1, BCLAF1, BIRC6, BPGM, BRD8, BRINP1, BRINP3, BRK1, BSCL2, BTG1, BZW1, CACNG4, CADM1, CADM2, CALCRL, CALM1, CALM2, CALM3, CALR, CALU, CANX, CAPZA2, CAPZB, CASK, CAT, CAV1, CBX5, CCDC47, CCDC50, CCDC88A, CCN1, CCNI, CCNT2, CCSER2, CCT3, CCT5, CCT7, CCT8, CD164, CD63, CD81, CD9, CDC42, CDC42BPA, CDC50A, CDH13, CDIP1, CDK4, CDO1, CELF2, CERS2, CERS4, CFAP20, CFL1, CHL1, CHRNA4, CHST11, CHST2, CKAP5, CKB, CLASP2, CLCN3, CLDND1, CLIP3, CLK1, CLK4, CLSTN1, CLTC, CLU, CNBP, CNOT6, CNP, CNTN1, COL1A2, COL4A1, COL4A2, COPA, COPB1, COPB2, COPE, COPG1, COPZ1, COX4I1, COX6A1, COX6B1, COX6C, COXFA4, CPE, CPQ, CPSF6, CPT1C, CREBBP, CS, CSDE1, CSMD1, CSMD3, CSNK1A1, CSNK1D, CSPG4, CSPG5, CST3, CTNNA2, CTNNB1, CTNND2, CTSA, CTSB, CTSD, CTSV, CTTNBP2, CUX1, CYFIP1, CYP2J2, DAZAP2, DBI, DCAF8, DCLK1, DCTN2, DDAH1, DDB1, DDX1, DDX17, DDX39B, DDX3X, DDX5, DEGS1, DENND5A, DHCR7, DHX15, DHX30, DLGAP1, DNAJA1, DNAJC18, DNAJC5, DOCK1, DOCK9, DPP6, DPYSL2, DPYSL3, DSCAM, DSTN, DUSP6, DYNC1H1, DYNC1I2, DYNLL1, EDIL3, EDNRB, EEF1A1, EEF1B2, EEF1G, EEF2, EEIG1, EFTUD2, EGR1, EHD3, EIF1, EIF3A, EIF3C, EIF3E, EIF3L, EIF4A1, EIF4A2, EIF4A3, EIF4G2, EIF4G3, ELOVL5, ELOVL6, EMID1, ENAH, ENC1, ENO1, ENPP2, ENPP5, ENSA, EPAS1, EPN2, EPRS1, ERBB4, ERGIC3, ETNK1, ETV5, EVI5L, EWSR1, EXOC4, FABP7, FAM120A, FAM168A, FAM171B, FAM3C, FCHSD2, FEZ1, FIP1L1, FKBP4, FOS, FOSB, FRY, FTH1, FTO, FUBP1, FUBP3, FXYD6, GABARAP, GANAB, GAPDH, GAPVD1, GATM, GDI1, GDI2, GFRA1, GHITM, GJA1, GJC3, GLG1, GLTP, GLUD1, GLUL, GLYR1, GM2A, GMFB, GNB1, GNB4, GNG12, GNG3, GNL3L, GOLGA7, GOLM2, GOSR2, GPC1, GPC5, GPCPD1, GPI, GPLD1, GPM6A, GPM6B, GPR155, GPR17, GPR37L1, GPRASP1, GPS1, GPT2, GRIA2, GRIA3, GRIA4, GRIN3A, GRM5, GSK3B, GSN, GTF2I, GTF3C2, H2AZ1, H3-3B, HACD3, HDLBP, HECTD4, HERC1, HERPUD1, HEXA, HIF1A, HIP1, HIPK1, HMGB1, HMGCR, HMGCS1, HNRNPA1, HNRNPA2B1, HNRNPA3, HNRNPC, HNRNPDL, HNRNPH1, HNRNPK, HNRNPL, HNRNPR, HNRNPU, HOOK3, HP1BP3, HSBP1, HSD17B12, HSD17B4, HSP90AA1, HSP90AB1, HSP90B1, HSPA5, HSPA8, HSPD1, HSPH1, HTRA1, ID2, IDH3A, IDH3G, IGF2, IL1RAP, IL6ST, ILF2, ILF3, IMMT, INPP5F, INTS10, IP6K1, IST1, ITGAV, ITGB1, ITGB8, ITIH5, ITM2B, ITPR2, ITPRID2, IVNS1ABP, JAM2, JAM3, JMJD1C, JUN, KANK1, KARS1, KCND2, KCNIP3, KCNJ10, KIAA1191, KIDINS220, KIF1A, KIF1B, KIF3A, KIFAP3, KLHL13, KLHL5, KMT2A, KMT2C, KMT2D, KTN1, LAMP1, LAMP2, LAPTM4A, LDHA, LDHB, LGMN, LHFPL3, LIMA1, LIMS2, LMBRD1, LNX1, LPCAT1, LRP1, LRP1B, LRP4, LRPAP1, LRRC4C, LRRC58, LRRN1, LRRTM3, LSAMP, LUC7L, LUC7L2, LUC7L3, LUZP2, M6PR, MACF1, MAGED1, MAGED2, MAGEH1, MAN1A2, MAN2B1, MAP1LC3B, MAP2, MAP3K1, MAP4, MAP4K4, MAPRE1, MAPRE2, MAPT, MARCKS, MATN4, MATR3, MAU2, MBNL1, MDH1, MDH2, MDM4, MEGF11, METAP2, MFGE8, MFSD2A, MKLN1, MMD2, MMGT1, MMP16, MORF4L1, MORF4L2, MPRIP, MPZL1, MRFAP1, MSMO1, MT-CO1, MT-CYB, MT-ND1, MT-ND2, MT-ND4, MT-ND5, MT-ND6, MTCH2, MTSS2, MYCBP2, MYEF2, MYH10, MYO10, MYO5A, MYT1, NACA2, NALCN, NAP1L5, NAPA, NARS1, NASP, NAV1, NAV3, NBR1, NCALD, NCAM1, NCAN, NCKAP1, NCOA1, NCOR1, NCSTN, NDRG2, NDRG3, NDUFA9, NEDD4, NEU4, NF1, NFAT5, NFIA, NFIB, NISCH, NKTR, NLGN1, NLGN2, NLGN3, NMNAT2, NONO, NOTCH1, NOVA1, NPC1, NPC2, NPM1, NPTN, NR1D1, NR3C1, NRAS, NRDC, NRXN1, NSD1, NSG1, NTM, NTRK2, NUCB1, NUCLEOLIN, NUDT3, NXF1, NXPH1, OAZ1, OCIAD1, OGA, OGT, OLFM2, OLIG1, OLIG2, OMG, OPCML, OS9, OSTF1, P4HA1, P4HB, PA2G4, PAFAH1B1, PAICS, PANK3, PAPSS1, PBX1, PCDH10, PCDH11Y, PCDH15, PCDH17, PCDH9, PCM1, PCMTD2, PCYOX1, PDE4B, PDE4DIP, PDGFRA, PDHA1, PDIA3, PDIA4, PDIA6, PEA15, PEX19, PFKM, PFN2, PGRMC1, PHLPP1, PI4KA, PID1, PIGS, PJA1, PJA2, PKIA, PKM, PLAT, PLD3, PLEKHB1, PLLP, PLPP3, PLPPR1, PLPPR5, PMP22, PNISR, PNN, POLDIP3, POU3F3, PPFIBP1, PPIA, PPIB, PPP1R16B, PPP1R9A, PPP2R1A, PPP2R2B, PPP2R5C, PPP3CA, PPT1, PRDX1, PRDX2, PRDX6, PRKAR1A, PRKCQ, PRNP, PRP4K, PRPF38B, PRRC2C, PRUNE2, PRXL2A, PSAP, PSAT1, PSD3, PSIP1, PSMA3, PSMB1, PSMB6, PSMC1, PSMC3, PSMD1, PSMD2, PTBP2, PTMA, PTN, PTP4A2, PTPN5, PTPRS, PTPRZ1, PTTG1IP, PUF60, PUM1, PUM2, PURA, PURB, QKI, QPCT, R3HDM1, RAB11A, RAB14, RAB18, RAB2A, RAB31, RAB6A, RAB7A, RACK1, RAD21, RAF1, RAN, RASA3, RASGRF1, RASSF2, RBBP4, RBM25, RBM26, RBM39, RBM5, RBMXL1, RCN2, RDX, REEP3, REEP5, REV3L, RGCC, RHOA, RLBP1, RNF13, RNF14, RPL10, RPL13, RPL13A, RPL14, RPL18A, RPL19, RPL21, RPL22, RPL23, RPL3, RPL32, RPL4, RPL41, RPL5, RPL6, RPL7, RPL7A, RPL8, RPL9, RPLP0, RPN1, RPN2, RPS11, RPS14, RPS18, RPS3, RPS3A, RPS4X, RPS5, RPS6, RPS9, RPSA, RRP1, RSRC2, RSRP1, RSU1, RTCB, RTN1, RTN4, RUFY3, S100A1, S100A16, S100B, SAR1A, SAR1B, SAT1, SCD, SCG3, SCG5, SCN3A, SCRG1, SDC2, SDC3, SDCBP, SDF4, SDHA, SDHB, SEC61A1, SEC62, SEL1L, SELENOK, SELENOP, SELENOW, SEMA3D, SEMA5A, SEMA5B, SERINC1, SERINC5, SERPINE2, SET, SETD2, SETD5, SEZ6L, SF3B1, SF3B2, SFPQ, SGK1, SGTA, SH3BP4, SH3GLB1, SHC4, SIGMAR1, SIRT2, SKIL, SKP1, SLC1A1, SLC1A2, SLC1A3, SLC22A17, SLC22A23, SLC25A3, SLC25A36, SLC25A4, SLC25A5, SLC35A4, SLC35B2, SLC38A2, SLC38A3, SLC39A1, SLC3A2, SLC6A1, SLC9D1, SLITRK2, SMARCB1, SMC1A, SMG1, SMG7, SMIM7, SNAP47, SNRNP200, SNX1, SNX17, SNX27, SNX3, SOD1, SON, SOX5, SOX6, SPAG9, SPARC, SPARCL1, SPCS2, SPCS3, SPIRE1, SPON1, SPPL2A, SPRED1, SPRY1, SPRY2, SPRY4, SPTAN1, SPTBN1, SQSTM1, SREK1, SRPK2, SRRM1, SRRM2, SRSF10, SRSF11, SRSF2, SRSF3, SRSF5, SRSF6, SRSF7, SS18, SSB, SSR1, SSR2, SSR3, SSRP1, ST13, STAT3, STIP1, STMN3, STRBP, STX12, SULF2, SUPT5H, SYT11, TACC2, TALDO1, TANC2, TAOK1, TAX1BP1, TCAF1, TCF25, TCF4, TCP1, TECR, TEF, TGFA, TGOLN2, THRAP3, TIA1, TIAL1, TIMP3, TIMP4, TM2D2, TM9SF4, TMBIM6, TMED10, TMED4, TMEM100, TMEM106B, TMEM127, TMEM132B, TMEM167A, TMEM176A, TMEM176B, TMEM179, TMEM255A, TMEM255B, TMEM33, TMEM50A, TMEM59, TMPO, TMSB4Y, TMX1, TMX2, TMX3, TMX4, TNFRSF19, TNFRSF21, TNPO1, TNR, TONSL, TOP2B, TOR1AIP2, TPD52L2, TPI1, TPM1, TPM3, TPP1, TPR, TRA2B, TRIB2, TRIL, TRIM44, TRO, TRRAP, TSC22D1, TSN, TSPAN13, TSPAN3, TSPAN6, TSPAN7, TSPYL1, TTC3, TTYH1, TUBA1A, TUBA1B, TUBB, TUBB2A, TUBB4A, TUBB4B, TUG1, TWF1, TXNDC12, TXNDC16, UBA1, UBAP2L, UBC, UBE2D3, UBE2H, UBL3, UGDH, UGT8, ULK2, UQCRC1, UQCRC2, USP22, USP24, USP34, USP5, VAPA, VCAM1, VCAN, VCP, VDAC2, VPS35, VTN, WBP2, WDFY3, WDR1, WDR82, WSB1, WSCD1, XPNPEP1, XPO1, XPR1, YBX1, YWHAB, YWHAE, YWHAQ, YWHAZ, ZBTB20, ZCCHC12, ZCCHC24, ZEB1, ZEB2, ZFR, ZHX3, ZMYND11, ZNF512B, ZNF638, ZNF706, ZRANB2, ZWINT
Column: 41398_2022_2265_MOESM6_ESM.xlsx-TableS2-Unnamed_5
Caption: significantly enriched GO terms (p < 0.05) based on gene count are depicted (Table **S5**)  Supplementary Tables Excel File

Genes (262): ACOT9, ADAM9, ADIPOR1, ADSS1, ALAS1, ALCAM, ALDH2, ALDOA, AMDHD2, ANXA2, ANXA4, ANXA5, APLP2, APOC1, APOC2, APOE, APRT, ARL11, ARL5C, ARPC5, ATOX1, ATP1A1, ATP6V0E1, ATP6V1A, ATP6V1B2, ATP6V1C1, AXL, B2M, BCL2L2, BCL6, C3, C3AR1, CAPG, CCL5, CD22, CD274, CD44, CD48, CD52, CD63, CD68, CD69, CD74, CD84, CD9, CDKN2A, CH25H, CHST10, CHST11, CHST2, CLCN7, CLEC7A, CLIC4, CORO1C, COX4I1, COX6A2, COX6B1, COX6C, CPQ, CSF1, CST7, CSTB, CTSB, CTSE, CTSZ, CXCL10, CXCL16, CXCL9, CXCR4, CYBB, DAAM1, DAP, DEGS1, DGKZ, DHX58, DNASE1L1, DPP7, DTNBP1, ECHS1, EEF1A1, EEF1B2, EEF1G, EGLN3, EID1, EIF2AK2, EIF3F, EIF3I, EIF3K, EIF4EBP1, ELL2, ENO1, ENPP1, ENTPD4, EPHX1, FABP3, FBLIM1, FCGR2B, FGL2, FGR, FUNDC2, FXYD5, FXYD6, GAA, GALC, GALK1, GALNT6, GAPDH, GAS7, GBA1, GBP2, GCNT2, GLB1, GLTP, GM2A, GNPTAB, GNPTG, GPD2, GPNMB, GPR65, GPR84, GRN, GSTO1, GUSB, GYG1, HACD2, HCST, HIF1A, HPSE, HSD17B7, HSPA9, IER3, IFI44, IFIH1, IFIT2, IFIT3, IFITM3, IGBP1, IGF1, IL1B, IL1R1, IL1RN, IL2RG, IL4I1, IQGAP1, IRF7, ISG20, ITGAX, KCNJ2, LAT2, LDHA, LGALS3, LGALS3BP, LILRB4, LITAF, LMNB1, LOX, LRPAP1, LSM4, LY9, MAN2A1, MCM6, MDFIC, MFSD1, MIF, MMD, MMP12, MMP14, NAGLU, NAP1L1, NDUFA1, NFKB2, NME1, NOCT, NPC2, NPM1, OAS2, OLR1, OPTN, OS9, OSBPL3, OSM, P2RX4, PAOX, PFDN5, PGM2, PHF11, PKM, PLAU, PLAUR, PLD3, PLEK, PLEKHA1, PLEKHH2, POMP, PRDX4, PSAT1, PSEN2, PSMB6, PSMB8, PSME1, RAP2B, RASSF3, RBPJ, RELL1, RENBP, RFTN1, RPL36A, RPL38, RPS19, RPS5, RSAD2, RUSC2, S100A1, SCPEP1, SDC3, SERPINE1, SH3BGRL, SH3BP2, SH3PXD2B, SLAMF9, SLC23A2, SLC2A1, SLC2A6, SLC44A1, SLC6A6, SLFN5, SMPDL3A, SNX8, SOAT1, SOD2, SPP1, SRGN, SRXN1, ST14, ST8SIA6, STAT1, SYCE2, TANK, TAP1, TBC1D8, TCEAL9, TESK1, TLR2, TMBIM1, TMEM106A, TMEM154, TNIP1, TPD52, TPI1, TPM4, TRIM59, TTYH2, TUBB6, TXN, TXNRD1, UAP1L1, UBE2L6, USE1, USP18, VAT1, VKORC1, ZBP1
Column: 41398_2022_2265_MOESM6_ESM.xlsx-TableS2-Unnamed_7
Caption: significantly enriched GO terms (p < 0.05) based on gene count are depicted (Table **S5**)  Supplementary Tables Excel File

Genes (49): ARHGDIG, ATCAY, BEX1, BEX3, CAP2, CDH2, CELF5, COX4I2, DGKI, DLG2, ELAPOR2, EPDR1, FRS3, GFAP, GRIN3A, GSPT2, HAPLN1, HMGB3, HROB, HTATIP2, KASH5, KCNJ14, KIF22, LRRC4, MAP2, METRN, MORN4, MRC1, NCAM2, NDN, NMNAT2, NPDC1, PPIC, PRKAR2B, PTPN7, PYURF, SHISA6, SOBP, SPOCK3, SST, STMN2, STMN3, SYN3, TIMP3, TNFRSF19, TRIB2, UNG, USP29, WDR54
Column: 41398_2022_2265_MOESM6_ESM.xlsx-TableS5-Unnamed_8
Caption: significantly enriched GO terms (p < 0.05) based on gene count are depicted (Table **S5**)  Supplementary Tables Excel File

Paper: PMC9731997 (part 2 of 2)
